Paper: PMC7425159
Gene lists read by software from the paper's tables and supplementary files (Rummagene). Names were converted to human gene symbols, whatever the organism studied; row order is not kept.

Column: 40364_2020_208_MOESM1_ESM.docx-6-Biomarker
Caption: Internal tandem duplication in FLT3 (FLT3-ITD) and mutations in NPM**1**  Additional file 1: Table S1. Targeted Sequencing Details. Table S1A. Target regions for Wafergen Sequencing. Table S1B Primers and Amplicon Details for Wafergen Sequencing. Table S1C. Primers for CEBPA targeted MiSeq Assay. Table S2. Loci that Failed Quality Control. Table S3. Characteristics of selected and unselected SWOG patients. Fig. S1. Comparison of Performance Characteristics of selected and unselected SWOG patients. Table S4. Characteristics of SWOG patients in the discovery and validation cohorts. Fig. S2. Comparison of Performance Characteristics of SWOG patients in the discovery and validation cohorts. Table S5. Mutation distribution in discovery and validation cohorts. Fig. S3. Mutation Frequency (OncoPrint). Table S6. Expression fold change differences between MNCs and VLBs in discovery cohort. Table S7. Univariate analyses results, non-significant findings Models Details. Table S8. ELN2017 versus ELN2017-MOD risk assignment in MNCs and VLBs
Genes (12): BAALC, CCNA1, CEBPA, FLT3, GATA2, IL3RA, JAG1, KIT, MECOM, MN1, RUNX1, WT1
